Paper: PMC4715708
Gene lists read by software from the paper's tables and supplementary files (Rummagene). Names were converted to human gene symbols, whatever the organism studied; row order is not kept.

Column: v1.xml-Table_4-Gene
Genes (8): SCN4A, HCN1, APOH, GATM, SNTB1, A2M, FSIP2, SPATS2

Column: v1.xml-Table_5-Sample
Genes (7): APOH, GATM, SNTB1, SPATS2, A2M, FSIP2, SCN4A
